Paper: PMC9789994
Source: Rummagene, which extracts columns of genes from supplementary tables. Genes are given as human symbols even where the study used another organism, and not in the table's order.

Column: 41419_2022_5526_MOESM15_ESM.xlsx-Sheet1-Table_1_Coefficients_of_each_gene_from_the_model_in_our_study
Caption: Total 242 FRGs were identified from FerrDb following the exclusion criteria (Fig. **1**)  Supplementary Table 1
Genes (7): CAPG, FANCD2, HMOX1, HSPB1, RRM2, SLC1A5, STEAP3
